Gene lists read by software from the paper's tables and supplementary files (Rummagene). Names were converted to human gene symbols, whatever the organism studied; row order is not kept.

Genes (6): MSH5 C6orf47 GPANK1 BAG6 CLIC1 PRB3
Column: ijms-26-07854.nxml-Table_1-ConditionName

Paper: PMC12386185
